Paper: PMC12801444
Source: Rummagene, which extracts columns of genes from supplementary tables. Genes are given as human symbols even where the study used another organism, and not in the table's order.

Column: 40164_2025_Article_736.nxml-Table_1-Key_molecule
Genes (7): HMOX1, NCOA4, PRNP, SLC40A1, STEAP3, TF, TFRC

Column: 40164_2025_Article_736.nxml-Table_4-Target
Genes (7): DHODH, DRD2, FTH1, GPX4, HMGCR, SLC7A11, TFEB
